Paper: PMC6972797
Gene lists read by software from the paper's tables and supplementary files (Rummagene). Names were converted to human gene symbols, whatever the organism studied; row order is not kept.

Column: ECE3-10-249.nxml--Unnamed_0
Caption: (h = 12) and the highest level of haplotypic diversity (Hd = 1) (Table **7**)  Characteristics of genes within the Lepidochelys kempii mitochondrial genomeMt genome12s16sATP6ATP8Control regionCOX1COX2COX3CYTBND1ND2ND3ND4ND4LND5ND6
Genes (13): MT-ND5 MT-ND4 MT-ATP8 MT-ND2 MT-ATP6 MT-ND6 MT-ND1 MT-ND3 MT-ND4L MT-CO3 MT-CO2 MT-CYB MT-CO1
